Gene lists read by software from the paper's tables and supplementary files (Rummagene). Names were converted to human gene symbols, whatever the organism studied; row order is not kept.

Genes (63): AHSP, ANXA3, ARG1, ARL4C, ASGR1, AZU1, BMX, BPI, C1QB, CAMP, CCR3, CD177, CEACAM1, CEACAM6, CEACAM8, CHI3L1, CNIH4, COX7B, CRISP3, CTSG, DEFA4, ELANE, FCAR, GADD45A, GNLY, GYPB, HLA-DRB1, HLA-DRB5, HP, HPR, IFI27, IL18, IL2RB, IL7R, LCK, LCN2, LTF, MARCO, MMP8, MPO, MS4A4A, MYL6B, OLFM4, OLR1, PGLYRP1, PRTN3, RAP1GAP, RETN, RNASE2, RNASE3, RPL14, RPS4X, RUNX3, S100A12, SGK1, SLPI, TCL1A, TCN1, TXK, UGCG, VSIG4, XK, ZFP36L2
Column: pone.0198555.s016.xls-Tabelle1-Unnamed_0
Caption: of 69 genes found differentially regulated (49 up- and 20 down-regulated genes) (Fig 4, **S4 File**)  Results of „Cluster 2”vs „healthy controls”comparison of the 5000 most variable genes.(XLS)  Click here for additional data file

Genes (358): ACSL1, ADA2, ADAM9, ADCY3, ADGRE1, ADGRE3, ADGRG3, ADM, AGFG1, AIM2, AKR1B1, ALOX5, ALPL, ANKRD55, ANXA1, ANXA3, AP3B2, APEX1, AQP9, ARG1, ARL4C, ATP6V1C1, ATP8B4, AUTS2, AZI2, B4GALT5, BATF, BCL11B, BCL2A1, BLNK, BLOC1S1, BMX, BPI, BST1, BTN3A3, C1GALT1C1, C1QB, C3AR1, CA4, CAMP, CASP5, CCL5, CCNA1, CCR3, CCR7, CD163, CD177, CD24, CD247, CD27, CD3D, CD3E, CD3G, CD44, CD58, CD59, CD6, CD7, CD74, CD79A, CD81, CD8A, CD96, CDC25B, CDK5RAP2, CEACAM1, CEACAM6, CEACAM8, CEBPD, CHI3L1, CKAP4, CLEC1B, CLEC4E, CLEC5A, CLIC3, CNIH4, COL17A1, COX7B, CPD, CPVL, CR1, CRIP1, CRISP3, CSGALNACT2, CST7, CTSG, CTSW, CX3CR1, CYP1B1, DAAM2, DACH1, DDAH2, DEFA4, DENND2D, DHRS9, DNMT1, DOCK10, DOK3, DRAM1, DSC2, DUSP6, DYRK2, DYSF, ECHDC3, EIF3L, ELANE, EMILIN2, ENTPD7, ERLIN1, ERO1A, ESYT1, ETS2, EVL, EXOSC4, F5, FAR2, FBL, FCAR, FCER1A, FCER1G, FCGR1A, FCMR, FEM1C, FFAR3, FGF13, FKBP5, FLOT2, FLVCR2, FOLR3, FYN, G0S2, GADD45A, GALNT14, GCLM, GGH, GIMAP5, GK, GLRX, GM2A, GNLY, GNS, GPR18, GPR183, GRB10, GYG1, GZMA, GZMB, GZMH, GZMK, GZMM, HK3, HLA-DMA, HLA-DMB, HLA-DPA1, HLA-DPB1, HLA-DRB1, HLA-DRB3, HLA-DRB5, HMGB2, HP, HPGD, HPR, ICAM2, IDI1, IER3, IFI27, IL10, IL18, IL18R1, IL18RAP, IL1R1, IL1R2, IL2RB, IL32, IL7R, IMPDH2, IRAK3, ITGA7, ITK, JAK2, KCNE1, KIF1B, KLHL2, KLRB1, KLRC4-KLRK1, KLRD1, KLRF1, KLRG1, KLRK1, LAT, LBH, LCK, LCN2, LDHB, LDLRAP1, LEF1, LGALS2, LILRA5, LIMK2, LIN7A, LPIN1, LRRN3, LTB4R, LTF, LY96, MAD1L1, MAL, MAP2K6, MARCKSL1, MARCO, MATK, MBOAT2, MCTP2, MEF2A, MMP8, MMP9, MMRN1, MORC2, MPO, MS4A4A, MSL3, MYC, MYL6B, NABP1, NDUFB3, NEDD4, NELL2, NME8, NQO2, NSUN7, OLAH, OLFM4, OPLAH, ORM1, ORM2, OSM, OTULINL, P2RY10, PABPC4, PARP1, PCMT1, PCOLCE2, PDGFC, PDSS1, PEBP1, PECR, PFKFB2, PFKFB3, PGD, PGLYRP1, PGS1, PHTF1, PLAC8, PLBD1, PLCG1, PLEKHA1, PLEKHO1, PLSCR1, POC1B-GALNT4, POR, PPP1R16B, PRF1, PROS1, PRTN3, PSTPIP2, PTMA, PTPRCAP, PVRIG, QSOX1, RAB20, RAB32, RALB, RASGRP1, RETN, RFTN1, RIT1, RNASE2, RNASE3, RPL14, RPL22, RPL4, RPL7A, RPL8, RPS23, RPS4X, RPSA2, RUNX3, S100A12, S100P, SAMSN1, SAP30, SAR1B, SDHAF3, SEMA4A, SEPTIN6, SERPINB1, SERPINB2, SGK1, SH3GLB1, SH3YL1, SIGLEC9, SIRPA, SIT1, SKAP1, SLC11A1, SLC1A3, SLC22A4, SLC25A40, SLC2A14, SLC2A3, SLC38A1, SLC39A8, SLC9D1, SLPI, SMPDL3A, SOCS3, SOD2, SORT1, SPOCK2, SPTLC2, SRPK1, STAT4, STK3, STOM, STXBP2, SULT1B1, TARP, TBC1D8, TBX21, TCL1A, TCN1, TGFBI, TGFBR3, THBS1, TIPARP, TLE5, TLR5, TMEM109, TMEM165, TMEM260, TNFAIP6, TP53I3, TPST1, TRIB2, TSPO, TXK, UBASH3A, UBE2J1, UGCG, UPB1, VNN1, VPREB3, VPS9D1, VSIG4, WDFY3, WSB1, XK, ZFP36L2
Column: pone.0198555.s015.xls-Tabelle1-Unnamed_0
Caption: allocated to activated neutrophils, a pro-inflammatory activation of these cells seems obvious (Table 2, **S3 File**)  Results of „Cluster 1”vs. „healthy controls”comparison of the 5000 most variable genes.(XLS)  Click here for additional data file

Genes (33): ANXA3, ARG1, ATP11B, BMX, CCNA1, CD163, CD177, CD27, CSGALNACT2, DAAM2, ECHDC3, ETS2, GADD45A, GYG1, GZMH, GZMK, HP, HPGD, IDI1, IL18R1, IL18RAP, IL1R2, MCTP2, MMP8, NSUN7, OLAH, PCOLCE2, PFKFB2, SAMSN1, SULT1B1, TBC1D8, TPST1, VNN1
Column: pone.0198555.s014.xls-Tabelle1-Unnamed_0
Caption: 0.05, with 30 up- and 3 down-regulated genes (Fig 2C and 2D, Table 2, **S2 File**)  Results of „Cluster 1”vs. „Cluster 2”comparison of the 5000 most variable genes.(XLS)  Click here for additional data file

Paper: PMC6007920
